Source: Rummagene, which extracts columns of genes from supplementary tables. Genes are given as human symbols even where the study used another organism, and not in the table's order.

Genes (7): ST13, GTF2H4, TUFM, IL2RG, SRFBP1, POLD3, ILK
Column: 41467_2020_16923_MOESM4_ESM.xlsx-Figure2A-Unnamed_7

Paper: PMC7324567
